Paper: PMC4465367
Source: Rummagene, which extracts columns of genes from supplementary tables. Genes are given as human symbols even where the study used another organism, and not in the table's order.

Column: v1.xml-Table-Injury_Level
Genes (7): C2 C5 C6 C7 CD1A CD4 CD6
